Paper: PMC6942324
Source: Rummagene, which extracts columns of genes from supplementary tables. Genes are given as human symbols even where the study used another organism, and not in the table's order.

Column: 13148_2019_800_MOESM7_ESM.docx-0-Gene
Caption: RNA extraction from parental and MCF**7**  Additional file 7. Sequence of primers used in the study
Genes (19): MYC, HDAC8, HDAC2, LIN28A, HDAC6, HDAC7, HDAC4, HDAC9, ATR, TP53, HDAC3, NANOG, ATM, KLF4, RPS13, BRCA1, HDAC1, HDAC5, SOX2
